Paper: PMC11584914
Gene lists read by software from the paper's tables and supplementary files (Rummagene). Names were converted to human gene symbols, whatever the organism studied; row order is not kept.

Column: main.nxml-Table_1-Unnamed_0
Genes (15): AKR1D1, C8A, CALB1, CLDN2, GPT2, LAPTM4B, LRTM2, PRKCA, RB1, RNF170, RUBCNL, SLC2A8, SOSTDC1, ST3GAL4, TUBA1A

Column: mmc1.xlsx-Table_S6-Unnamed_6
Genes (652): ABCA2, ABCD3, ABHD12B, ACHE, ACKR5, ACTR2, ACVR2A, ACY1, ADAMTS15, ADAMTS18, ADAMTS7, ADAMTSL2, ADORA2A, AFAP1L2, AGO4, AIFM3, AKAP7, AKR1D1, ALCAM, ALDH4A1, ALDH8A1, ALPI, ALYREF, AMACR, AMDHD1, ANTKMT, AOC1, AP3M1, AP4S1, APBA1, APBB2, APH1A, APRT, ARHGAP12, ARHGAP17, ARL15, ARL3, ARL8B, ARPC3, ARSG, ASS1, ATAD2, ATF3, ATG7, ATP5PO, ATP6V0A1, ATPAF1, AXIN2, B3GNT7, B4GALT1, BAAT, BAG5, BAIAP2L1, BATF, BATF3, BBOX1, BCKDHA, BUD13, C15orf61, C1QB, C1QBP, C8A, CALB1, CAPN11, CAPN5, CARS1, CASP3, CAT, CBFA2T3, CCDC12, CCL26, CCN3, CCNG2, CCR7, CCR8, CD276, CD36, CD63, CD7, CD72, CD8A, CDK20, CDK6, CEBPB, CEMIP, CEP350, CFAP70, CFAP73, CHAF1A, CHCHD3, CHD7, CHL1, CHRNB2, CIRSR, CKS2, CLDN11, CLDN2, CLIC3, CLIP2, CLIP4, CLN8, CLOCK, CLTRN, CMTR1, CNNM1, CNOT2, CPE, CPEB3, CPNE4, CPT1A, CRNKL1, CSPG4, CSTPP1, CTH, CTSA, CTSB, CYP11A1, CYP27A1, CYTH3, CYTH4, CYTIP, DAB2, DBF4B, DBN1, DCAKD, DCUN1D2, DCUN1D5, DENND6A, DERL2, DGKG, DGLUCY, DHCR24, DHRS13, DIP2C, DLL1, DNAJB12, DNAJB6, DNAJC18, DNAJC25, DNMT3B, DOK4, DPP7, DRC10, DSC1, DTX4, DYNC1LI2, DYNLL2, DYNLT3, ECEL1, ECHDC3, ECHS1, EFNA5, EGLN1, EIF3M, EIF4A2, EIF4E3, ELAC2, ELAPOR1, ENPP3, ENTPD6, EOMES, EPHB3, EPN3, EREG, ERI2, ERN2, ERP29, ETF1, ETV6, ETV7, EXOC1, EXOC3, EXOC5, FABP2, FADS6, FAHD2A, FANCA, FBXO4, FGB, FGFR1OP2, FGFR4, FH, FKBP14, FKBP9, FNTA, FOXA2, FOXN3, FPGS, FRK, FRZB, FSAF1, FUCA1, FXYD6, FZD8, FZD9, G6PC1, G6PC3, GAL3ST4, GALNT7, GARNL3, GDPD1, GJB2, GLB1L, GLDC, GLMP, GLUD2, GMCL1, GNAI2, GNAS, GNPNAT1, GOLGA3, GOSR2, GOT2, GPA33, GPAT2, GPHN, GPI, GPKOW, GPR142, GPR39, GPT2, GRAMD2B, GSK3A, GSS, GTF2F2, HADH, HBP1, HHLA2, HINT1, HIVEP2, HMGB2, HMGCR, HNMT, HORMAD2, HOXA2, HOXA3, HOXB7, HR, HSD11B1L, HSD17B10, HSPA5, HSPA8, HTATIP2, HYDIN, HYI, IDH2, IDH3B, IFFO1, IFNAR2, IFNGR1, IFNLR1, IFT25, IKZF2, IL4R, ILF2, IMPDH2, INSIG1, INTS9, IQGAP2, KCNA3, KCNAB2, KCNH6, KCNMB4, KCTD1, KCTD20, KDSR, KIF5B, KLHDC1, KLHDC8A, KLHDC8B, KLHL22, KLHL25, KMT5B, KRT18, KYAT1, LAG3, LAMB3, LAPTM4B, LBH, LMAN2L, LMF1, LMF2, LRRC73, LRRC8A, LRRFIP1, LRTM2, LUZP1, LYPD1, MAFK, MAGT1, MAMDC4, MAP7D2, MAPK14, MB21D2, MCEE, MCMBP, MCRIP2, MFGE8, MGARP, MGRN1, MGST1, MIB2, MIER1, MIGA2, MKKS, MLNR, MSTO1, MTAP, MTDH, MTFR2, MTMR2, MTOR, MUC13, MZT1, N4BP1, NAA20, NABP1, NABP2, NADK, NAPEPLD, NAPRT, NCF2, NDUFB5, NDUFS2, NDUFS8, NDUFV1, NECAB3, NEK8, NELL2, NEMF, NEURL1B, NHLRC3, NIPA2, NMI, NOL7, NOL9, NOX1, NPHP4, NR5A2, NTMT2, NUCB2, NUDT4, NUDT5, NUP160, NUP42, NXNL1, OBI1, OGG1, OMA1, OPCML, OTUB1, OTUD3, P3H1, PADI3, PAFAH2, PAK1, PALMD, PAQR7, PARL, PARP12, PARP14, PBXIP1, PCGF1, PCGF5, PCID2, PCK1, PCK2, PCMT1, PDE1A, PDE1B, PDE8A, PDGFRB, PDIA2, PDK1, PDLIM1, PDLIM7, PDPK1, PEX13, PFKL, PGLYRP2, PHLDA2, PHLDB1, PHRF1, PIAS1, PIGA, PIGC, PIH1D2, PIK3R4, PIK3R6, PIP5K1A, PITX2, PLEKHA1, PLEKHH2, PLEKHS1, PLIN4, PLP2, PLPP1, PLPP5, PLXNA2, PMVK, PNPLA8, POLG2, POLQ, POLR1A, POLR1E, PPARD, PPARGC1A, PPIF, PPP1R2, PPP6R2, PRDM1, PRDM16, PRDX6, PRELID3A, PREP, PRKCA, PRKD3, PRORP, PRPSAP2, PRR5L, PRRG3, PRRT1B, PSEN1, PSMD9, PTBP1, PTGR1, PTK7, PTMA, PTN, PTPN2, PTPRR, PURG, PUS7, PYM1, QDPR, QSER1, RAB24, RAB6A, RASAL1, RASSF8, RB1, RBM23, RBPJL, RBPMS, RCAN1, REEP4, RFNG, RGN, RNF114, RNF128, RNF170, RNF175, RNF215, RNF43, RNPS1, RPP40, RPS27L, RPS6KB1, RRAGC, RRP7A, RSPRY1, RTKN, RUBCNL, RWDD2B, SAP30BP, SARS1, SAT1, SBK1, SCAMP3, SCARB1, SCLY, SCRN2, SDCBP, SDHC, SDSL, SEC13, SEC16B, SEL1L, SENP5, SERINC4, SERPINB5, SERPINI1, SESN2, SETD5, SFXN2, SGSH, SH2D4A, SH3BGRL, SHH, SIN3B, SIVA1, SLC13A2, SLC16A4, SLC18A2, SLC1A1, SLC1A7, SLC22A3, SLC23A1, SLC25A1, SLC25A10, SLC25A11, SLC25A21, SLC25A24, SLC26A11, SLC29A3, SLC2A8, SLC30A10, SLC35A3, SLC37A1, SLC38A3, SLC38A8, SLC41A2, SLC47A1, SLC48A1, SLC4A7, SLC7A10, SLC7A3, SLC9B2, SLIT1, SMAP1, SMARCD2, SMARCD3, SMC3, SMO, SMPDL3A, SMYD4, SNAP23, SNAPC4, SNX10, SON, SOSTDC1, SPART, SPATA20, SPC24, SPG21, SPTBN5, SPTY2D1, SRCIN1, SSR2, SSTR1, SSTR2, ST3GAL4, ST6GALNAC3, STEAP4, STIP1, STK16, STOM, STX12, STX2, SUCLG2, SULT1B1, SULT4A1, SUSD3, SYT8, TAGAP, TAPT1, TARP, TARS2, TBX2, TCF15, TCF20, TCHP, TERF2IP, TFCP2, THNSL1, TLCD1, TM7SF3, TMBIM6, TMC5, TMCC3, TMCO6, TMED3, TMEM154, TMEM161A, TMEM168, TMEM185B, TMEM79, TMEM8B, TMPRSS15, TMPRSS2, TMSB4X, TMTC3, TNFRSF10B, TNFRSF14, TNN, TNPO2, TOM1L1, TOP3B, TPH1, TPM2, TPP1, TRAF6, TRAK1, TRANK1, TRIM25, TRIM58, TRIM9, TRMT10C, TRMT2B, TRMT6, TSHZ2, TSNAX, TTC19, TTC3, TTC39B, TTC8, TTC9, TUBA1A, TUBB2B, TUT7, TWNK, TXNDC9, TYW2, U2AF2, UAP1, UBA2, UBAC2, UBE2L3, UBE3A, UCN3, UNC5A, UQCC1, USP16, USP2, VAPB, VKORC1L1, VPREB3, VPS13A, VPS16, VSIG10, VTN, WDR1, WDR90, WSCD1, XKR8, XKR9, XPA, XPNPEP1, XPNPEP2, YPEL5, ZBTB20, ZC4H2, ZFAND2A, ZNF292, ZNF318, ZNF410, ZNF711, ZNF839, ZP3, ZPBP2, ZPR1, ZRANB1
